Source: Rummagene, which extracts columns of genes from supplementary tables. Genes are given as human symbols even where the study used another organism, and not in the table's order.

Genes (6): AKT2, CCNE1, CDKN2A, MDM2, MTAP, TERT
Column: 13402_2020_524_MOESM8_ESM.xlsx-ESM_8-Unnamed_2
Caption: (XLSX 10 kb)

Genes (17): ARID1A, ATM, BRCA1, BRCA2, CDKN1A, CREBBP, EP300, ERBB2, ERCC2, FBXW7, FGFR3, KDM6A, NF1, PIK3CA, SMARCA4, TERT, TP53
Column: 13402_2020_524_MOESM7_ESM.xlsx-ESM_7-Unnamed_2
Caption: (XLSX 20 kb)

Paper: PMC7581583
